Source: Rummagene, which extracts columns of genes from supplementary tables. Genes are given as human symbols even where the study used another organism, and not in the table's order.

Genes (164): ACVR2B ADRB2 ARHGAP18 ARRDC2 AXIN2 B3GLCT BCAR1 BCL6 BMP5 BMPR1B C19orf12 CA4 CA8 CCN2 CDCA7L CEBPD CHST15 CHSY3 CNTFR COA7 CPEB4 CRK CSRNP1 CTDSP2 CX3CR1 DAAM2 DBP DDIT4 DIXDC1 DUSP1 DUSP10 E2F8 EFNA1 EMCN ENC1 ENPP2 ENTREP1 ETS2 ETV6 EYA1 F3 FAM124B FAM13C FCN3 FKBP5 FLCN FLRT3 FNIP2 FOXO1 FZD5 FZD7 GAB1 GADD45G GALNT15 GBP1 GDNF GPR157 GTF2IRD1 HDAC4 HDAC9 HES1 ID1 ID3 IER5 IL33 IL6R IRF2BPL IRS1 IRX3 JUNB KCNQ4 KLF2 KLF7 LDLR MAD2L1BP MAP3K5 MARS2 MAT2A MID1IP1 MOB3C MT1X MXD4 NAB2 NAP1L5 NEDD9 NFIL3 NFKBIA NKX3-1 NR1D1 NR1D2 NR4A3 OTUD1 PALD1 PANK1 PDE7A PER1 PER2 PIK3IP1 PIK3R3 PIM1 PKD1L1 PKDCC PLEKHO2 PMP22 PPARGC1B PPDPFL PPP1R3B PPP1R3C PPTC7 PRKAG2 RAB3IP RELT RHOB RHOBTB1 RHOBTB2 RND3 RNF122 RNF125 RRS1 RTN4RL1 SEMA5A SEMA6D SERPINE1 SGK1 SH2D3C SIK2 SIPA1L3 SLC12A2 SLC1A7 SLC20A2 SLC22A5 SLC25A5 SLC38A1 SLC38A2 SLC38A4 SLC43A3 SNAPC1 SNN SPRED2 SPTSSA ST3GAL1 ST3GAL5 ST6GAL1 ST8SIA4 SYNJ2 TAMALIN TET1 THRB TMCC2 TMEM131L TMEM204 TMEM88 TMT1B TNFRSF19 TNFRSF1B TNFSF10 TRIM47 TSPAN15 TXLNA UBE2QL1 USP2 WNT9A ZC3H12A ZNF395
Column: Table_3.XLSX-RNAseq_Muscle_240vsBasal-Ensembl_ID
Caption: Click here for additional data file

Genes (165): ACVR2B ADRB2 ARHGAP18 ARRDC2 AXIN2 B3GLCT BCAR1 BCL6 BMP5 BMPR1B C19orf12 CA4 CA8 CCN2 CDCA7L CEBPD CHST15 CHSY3 CNTFR COA7 CPEB4 CRK CSRNP1 CTDSP2 CX3CR1 DAAM2 DACH1 DBP DDIT4 DIXDC1 DUSP1 DUSP10 E2F8 EFNA1 EMCN ENC1 ENPP2 ENTREP1 ETS2 ETV6 EYA1 F3 FAM124B FAM13C FCN3 FKBP5 FLCN FLRT3 FNIP2 FOXO1 FZD5 FZD7 GAB1 GADD45G GALNT15 GBP1 GDNF GPR157 GTF2IRD1 HDAC4 HDAC9 HES1 ID1 ID3 IER5 IL33 IL6R IRF2BPL IRS1 IRX3 JUNB KCNQ4 KLF2 KLF7 LDLR MAD2L1BP MAP3K5 MARS2 MAT2A MID1IP1 MOB3C MT1X MXD4 NAB2 NAP1L5 NEDD9 NFIL3 NFKBIA NKX3-1 NR1D1 NR1D2 NR4A3 OTUD1 PALD1 PANK1 PDE7A PER1 PER2 PIK3IP1 PIK3R3 PIM1 PKD1L1 PKDCC PLEKHO2 PMP22 PPARGC1B PPDPFL PPP1R3B PPP1R3C PPTC7 PRKAG2 RAB3IP RELT RHOB RHOBTB1 RHOBTB2 RND3 RNF122 RNF125 RRS1 RTN4RL1 SEMA5A SEMA6D SERPINE1 SGK1 SH2D3C SIK2 SIPA1L3 SLC12A2 SLC1A7 SLC20A2 SLC22A5 SLC25A5 SLC38A1 SLC38A2 SLC38A4 SLC43A3 SNAPC1 SNN SPRED2 SPTSSA ST3GAL1 ST3GAL5 ST6GAL1 ST8SIA4 SYNJ2 TAMALIN TET1 THRB TMCC2 TMEM131L TMEM204 TMEM88 TMT1B TNFRSF19 TNFRSF1B TNFSF10 TRIM47 TSPAN15 TXLNA UBE2QL1 USP2 WNT9A ZC3H12A ZNF395
Column: Table_3.XLSX-RNAseq_Muscle_240vsBasal-Gene_Name
Caption: Click here for additional data file

Genes (10): CHST15 FCN3 FKBP5 KCNQ4 NR4A3 PMP22 PRKAG2 RTN4RL1 TMT1B WNT9A
Column: fendo-07-00165.nxml--Gene_name
Caption: to identify genes showing the highest transcriptional response. Analysis of differential mRNA expression showed **1**  Genes showing highest fold upregulation after acute exercise in skeletal muscle from young healthy humansNR4A3PRKAG2RTN4RL1WNT9ACHST15FCN3FKBP5KCNQ4PMP22METTL7B

Paper: PMC5179501
